Gene lists read by software from the paper's tables and supplementary files (Rummagene). Names were converted to human gene symbols, whatever the organism studied; row order is not kept.

Genes (446): PTN, PCSK6, NSG1, MMP10, THBS2, C6orf141, ITGA7, ANGPTL1, FGF14, MFAP5, SYPL2, CERCAM, SGCD, PLN, KPNA7, CPXM2, CFAP92, ACTC1, JCAD, CCN1, ADAMTS2, TGFB3, FAM180A, SCRG1, ISLR, CHI3L1, SPEG, SPNS2, TIPE3, TIMP2, SLC30A4, PPEF1, FBN1, DEPP1, AMOT, CTSK, DCN, FGFR1, ANXA10, DRP2, ADGRD1, C7, GADD45B, TPM1, NTNG1, OSR2, HHIPL1, PSD, KLK4, GASK1A, GEM, GALNT15, GSDME, S1PR3, SHH, CHRNA1, AOX1, AKR1B1, GNG4, CRABP2, OLFML3, A2ML1, ADAMTS12, BEAN1, VSTM2L, TINCR, CYP21A2, SLC1A6, HIF3A, RGS16, COBL, ENPP1, SFRP1, PLPP4, PTGDS, COL1A1, FAT2, FAT3, LMCD1, FABP5, IL1R1, DES, KRT80, SRD5A2, VCAM1, PLXNA4, CHST8, P2RX6, RAB42, COL8A1, TNFSF4, SMOC2, RANBP3L, SDS, SLC16A9, ODAD2, GAS1, COL3A1, CCL2, ALPK2, CA9, ACTG2, STEAP4, C5orf46, COL6A3, PLA2G5, FGF7, PROC, HEPH, VTN, MFAP4, GLIS1, FGF1, MDGA1, ZMYND10, NCKAP5, AEBP1, PDLIM3, LOX, REG4, PGM5, FIBIN, SYNDIG1, AKAP7, PDE1A, HSPB7, TMEM151A, RCN3, ADAMTS16, NEGR1, TMEM130, GREM1, OGN, NOG, MMD, NRP2, HS3ST2, TAGLN, DNM1, VCAN, DOK5, THBS4, HSD17B6, COL14A1, PDE10A, TTYH1, PKD1L2, MESP1, BICC1, EML1, MYL9, PTGER3, NRXN2, NKAIN2, COL5A2, CPM, GRIK5, FMO1, PRELP, GLT8D2, PLEK2, MYADM, ADRB3, ALDH1L2, CHRDL2, AIF1L, CCN2, CGREF1, MAP1A, PRUNE2, XPNPEP2, SCN7A, DPYSL3, CCL11, FMO2, DKK2, UCHL1, PODN, SOD3, TNS1, COL17A1, NXPH3, MUC1, KRT23, MMP23B, TSPAN2, SGCA, LRRC15, IL36R, ASB5, LUM, MYLK, DIRAS1, H4C14, BOC, ARX, BCL2L14, MKX, CALD1, FMOD, NUPR1, ASPN, MOXD1, HAND2, DACT3, RASGRF1, CLIP3, TMEM158, HTR2B, COL5A1, MMP11, ELN, APOBEC3B, LRRN2, JPH2, GLIS3, NTF4, BHMT2, GXYLT2, PDZRN3, CNN1, SIGLEC5, VGLL1, FN1, DDR2, ISLR2, PCDH10, C1S, PDGFRB, CCN4, EMILIN1, MXRA8, SCT, KCNMA1, COL16A1, EGR2, PPP1R14D, RADIL, GALNT5, TNFAIP6, REEP1, ITGBL1, KALRN, C11orf86, FXYD1, LEFTY2, FAM20C, ABCC4, CRISPLD2, DOK7, CTHRC1, NCAM1, TP63, RASGEF1C, TM4SF1, TRIM6, PDGFRL, SFRP2, NTM, SSTR5, RSPO3, FADS2, SORBS1, DAB2, HAPLN1, COL8A2, ANK2, HGF, HUNK, KIAA1755, ATP10A, COL6A1, ITGA11, TGM2, FAP, COXFA4L3, TNXB, ANXA9, KHDRBS3, GSTM5, CDH11, SLIT2, OMD, MYH11, IRAG1, CMKLR2, VASN, NRK, PTGIS, AARD, POSTN, SHOX2, DUSP2, C4A, P4HA3, P2RX1, HSPB8, COL6A6, UST, VSIG1, CSDC2, STS, PDGFRA, GAS6, PRRX1, SPON1, SYNM, NAV2, PTGS1, LAMB3, DIO2, SPTLC3, LY6G6C, KCNK3, CASQ2, PRSS27, RSPO1, MCTP2, KCNG1, SLC24A5, MSRB3, MYEF2, CYRIA, EFHD1, MRGPRF, HOPX, ROR2, HNF4G, RPL9, PLAAT5, TMEM200B, LY6D, SCARF2, KCNK13, MGP, COMP, CSF2RB, GALNT17, PDK4, FHL1, RBPMS2, ANKRD35, BGN, BNC2, TMEM270, COLEC12, CDHR1, SUSD2, RASL12, HSPB6, ZNF521, GATA5, FABP4, KCNK10, HPSE2, TRIM63, COL10A1, RSPO2, P2RY6, GDPD3, FAIM2, SULT1C2, PYCR1, GFPT2, RARRES1, FLNC, CHRDL1, CST2, SORBS2, TBX5, NRTN, PCP4, EFEMP1, ID1, ACTA2, ZFPM2, CCDC80, ECRG4, PXDN, TCEAL2, TWIST2, ADAM33, PYGM, GALNT16, NNMT, QPRT, PEG3, PLCH2, KLF17, SLC19A3, FSTL5, COL1A2, FNDC1, GPR12, KCNE4, SFRP4, APCDD1L, COL6A2, P3H3, RGS4, SNAP25, LRRN4CL, SYNPO2, CCN5, RBP7, RAMP1, CRYAB, ABCA3, EPYC, LAMA2, TPM2, IGF1, MST1R, CYS1, IL11, SSC5D, CLIC3, IGDCC4, H4C8, PPP4R4, CST6, ADAM12, NEXN, KCND2, ST6GALNAC5, GDF5, SULF1, KCNMB1, CILP, WNT2, LMOD1, CDH3, SHISA9, KDELR3, PMP22, ADORA2B, SLC2A4, PRND, GAS7, DPT, MUC15, FXYD6, EPHA3, MAL, ARHGAP29, RGS9BP
Column: DataSheet_1.xlsx-DEGs_and_ARGs-Tag
Caption: the relative mRNA level. Primer information used in the study can be found in **Supplementary Table S1**  Click here for additional data file

Genes (926): TP53BP1, COL5A1, TMEM67, C7, KCNAB3, ALPK2, TNFRSF1A, XRCC6, TRAF1, SFRP1, CYCS, ADIPOQ, SHH, FBN1, SLC30A4, ACTA2, HAPLN1, MMP2, DUSP2, SUN1, FOXL2, TAF1, TRPS1, HIF1A, TNFRSF13C, IGF2, SIRT3, DGAT1, ATP5PO, SFRP4, CXCL6, COL14A1, NUDT1, GAS6, CHEK2, AEBP1, ADAM12, PRKAB2, RHEB, ZMYND10, PLXNA4, AARD, LMCD1, TRAF3, PDGFRB, ATG5, SOCS2, IL36R, PAPPA, TNFSF4, ADCY9, SULF1, DCN, AGPAT2, ADIPOR2, EGFR, CXCL2, P4HA3, CPM, GHR, FGF21, BUB3, DIO2, AR, SMOC2, DIRAS1, IL1R1, RGS16, CCDC80, PROC, SHOX2, BAX, HEPH, NFKB2, SIRT6, PLA2G5, FAS, PCDH10, PRKAA1, CDC42, HSPA1B, POU1F1, S100B, PYCR1, TCF3, AOX1, OSR2, THBS4, GFPT2, MXI1, ARHGAP1, CCL19, EEF1A1, MYLK, IKBKB, CREB3L4, POLG, TRADD, TRAF6, PIK3CB, FHL1, RAMP1, HSPA1A, INS, BMI1, BGN, SLC16A9, RPTOR, ISLR, MDM2, TP63, COL6A6, NCOR2, KHDRBS3, IL6ST, GALNT5, CREB3L1, PPARG, GSTP1, MFAP4, DACT3, CLOCK, MT-CO1, LMNA, MAPK8, MYH11, TSC2, HK3, KLF17, MMP12, HS3ST2, TXN, TOPORS, MRGPRF, PTN, BOC, SLC2A4, TWIST2, ATP10A, FN1, KCNG1, P2RY6, TPM2, TNFSF11, PLPP4, CCN1, GHRH, IL11, KCNMB1, PDGFRL, AKR1B1, BCL2L1, CERCAM, NXPH3, SERPINE1, PRKAG1, SORBS1, SSTR5, HSF1, RPS6KA5, PLN, ADCY8, CISD2, TNFRSF11A, MFAP5, TP73, RASL12, NCOR1, PSD, CYRIA, TERF2, BTK, SSTR3, CALR, CDKN2A, PLAU, P3H3, FAP, AIF1L, DLL3, MAP3K5, PRKAA2, RSPO3, C6orf141, HELLS, SORBS2, FIBIN, ADAMTS12, APCDD1L, FLT1, TPP2, ADCY5, CYS1, TIMP1, TNFSF13B, H4C8, ENO1, GLT8D2, PCNA, ADAMTS16, TAB2, LMOD1, SLIT2, GSDME, PON1, TIRAP, STEAP4, FMO1, IL2RB, VCAM1, YWHAZ, FBP1, S1PR3, CD14, NRXN2, UCP2, C4A, PTPN1, COL5A2, HSP90AA1, IFNB1, RFC4, ACTC1, BDNF, FABP4, CREB3, AGTR1, SESN3, C11orf86, BRCA1, TMEM158, MYC, MMP10, LUM, NRTN, A2M, ATG101, FMOD, APEX1, COL10A1, COL6A2, ERCC1, TOP3B, GLIS3, GSK3A, CILP, ISLR2, TCEAL2, RPL9, SGCD, C1QA, PIK3CD, SYK, AKT3, CTHRC1, VSTM2L, BSCL2, C5orf46, RB1, JPH2, SLC24A5, ANKRD35, MYADM, COLEC12, P2RX1, COL6A3, CALD1, MKX, PTK2B, HOPX, PPARGC1A, AKT1S1, TOP2A, UBB, GNG4, CCL4, MIF, MMP7, SP1, IGF1, PTPN11, DOK7, ITGBL1, PRKCQ, MAP3K14, MAPK3, LRRN4CL, NFKBIA, CREB5, CCL21, OMD, SPON1, CAT, PODN, IL1A, PLAUR, GDF11, GH1, CXCL12, HTRA2, SPRTN, ALDH1L2, RPS6KB1, DPT, C1S, SRD5A2, PRRX1, IL15, POSTN, TRAF2, GRIA2, COBL, FAIM2, LAMA2, PDGFB, IGF1R, CXCL1, NBN, FXYD1, NAV2, ARX, PPP1CA, ADCY2, ZMPSTE24, TP53, TERT, ADH5, RSPO1, RBPMS2, ERCC2, TIMP2, GADD45B, PEX5, ADCY4, ARID5A, MESP1, NFE2L1, TMEM270, GDF15, PTGDS, PRKAG2, LRRC15, CTSK, DRP2, PLCH2, CAMKK2, HHIPL1, SHC1, EEF1E1, SFRP2, STAT3, CHI3L1, RIPK1, PTGS1, MST1R, RSPO2, RGN, GCK, ADAM33, PIK3R2, NRAS, GPX1, AARS1, PLEK2, CHRDL1, PTEN, PTGS2, TRIM63, FAT2, CCN2, XPNPEP2, PRELP, NUPR1, PECAM1, NSG1, UBE2I, PTGER3, CEBPB, PCK1, HIC1, VSIG1, ZAP70, VEGFC, NEXN, XIAP, DNM1, FGFR3, AKAP7, PDGFRA, IL7R, MMP1, CXCL5, PIAS4, TRPV1, COL8A2, CMKLR2, ROR2, TAGLN, APP, SYNM, CASQ2, KL, PLCG2, CCL7, EPYC, CHRNA1, EMILIN1, FOS, CREB1, CARD10, PDE10A, COL1A2, MAPT, SULT1C2, PIDD1, TERF1, SNAP25, TTYH1, MAP3K7, OLFML3, CRYAB, KCNA3, IL2RG, IGDCC4, HNF4G, PRND, HMGB2, CD40LG, BMAL1, NLRP3, IGFBP2, NRK, STS, PRKCB, BCL10, ECRG4, MAL, BLM, DAB2, VCAN, PRKAB1, EML1, FGF7, COMP, MLH1, NTNG1, MAPK9, KCNK3, PROP1, RAE1, FAM180A, ELN, SIRT2, KCNK10, CLIP3, HTR2B, SYNDIG1, KCNK13, DOK5, GRN, GAS7, TRIM25, GPX4, PARP1, PRKAG3, SIN3A, AKT2, TINCR, HDAC1, LEP, GEM, RBP7, COXFA4L3, GLIS1, FADS2, TMEM151A, GATA5, CXCL8, ADIPOR1, GCLM, KCNMA1, MUC1, IL1B, BNC2, SCARF2, ERCC5, UST, REEP1, BHMT2, CREB3L3, A2ML1, CBX7, AKT1, FOXO4, TSC1, SIRT7, CCN4, ACTG2, STAT5B, BIRC2, EGR2, FAM20C, EIF4E2, BCL2, KPNA7, NFKB1, CCL3, PDPK1, CDK1, CAMK4, SOD3, LRRN2, KALRN, SST, TOP2B, EFHD1, MMP23B, IRAG1, CNR1, DDIT3, CTF1, SGCA, ZNF521, CPXM2, MMP14, EEF2, SCN7A, EIF4E1B, BUB1B, SSC5D, PMP22, RASGEF1C, PCP4, ADAMTS2, HOXB7, TAB1, EPHA3, COQ7, CCN5, GDF5, ODAD2, CFAP92, HTT, GPR12, CFLAR, RORA, RICTOR, APPL1, SLC1A6, MCTP2, HSPD1, PRUNE2, PXDN, CACNA1A, ATM, BIRC3, EPOR, RELA, SYPL2, MMP11, STAT5A, SIRT1, PLCG1, NNMT, NFE2L2, CSNK1E, MAX, HRAS, POLA1, RB1CC1, PTGES, BCL2L14, BMP2, ITGA7, RAB42, ADCY1, EIF4EBP1, KRT80, MSRB3, UCHL1, VGLL1, CST2, RAD51, EIF5A2, CHST8, PCMT1, TRAP1, NRG1, GRB2, FADS1, EHMT2, CLIC3, PPARA, HSPB6, COL6A1, SCRG1, ATG13, SDHC, CCL20, PRKDC, EMD, TGM2, PTK2, KCNE4, LEPR, TRIM6, CD9, ABL1, HDAC2, PPEF1, ALDH9A1, CDH3, PIK3R1, DEPP1, SUSD2, SOD2, PLAAT5, SHISA9, PCSK6, ESR1, ULK1, COL16A1, HSPB8, TNFRSF11B, LRP2, NR3C1, TNS1, CNN1, GXYLT2, VEGFA, GALNT16, PIK3R3, THBS2, PRKACB, KLK4, ASB5, CYP21A2, AREG, MOXD1, MUC15, GTF2H2, SUMO1, TBP, PSEN1, MYEF2, SCT, CREB3L2, TLR4, ERCC4, CRABP2, REG4, CTNNB1, HOXC4, P2RX6, HIF3A, ABCC4, SPEG, POLB, NRP2, MAP1A, ENPP1, CCL26, DLAT, PPM1D, TMEM200B, ATF6B, SLC19A3, IRS2, EP300, MMD, HMGB1, ERCC3, GSS, NKAIN2, FGF23, RPS6KB2, HBP1, ASPN, ARHGAP29, MXD1, RAD52, GSR, GASK1A, PIGF, FOXO1, EHMT1, RIGI, IRS1, EGR1, MAPK14, HSD17B6, ERBB2, COL17A1, ALDH2, FGFR1, SERPINB2, RADIL, GSTM5, PML, DDR2, TNF, MTOR, PDZRN3, EDARADD, AXL, PTGIS, HSPA9, QPRT, MT1E, SNCG, PPP1R14D, DES, CDH11, COL1A1, TBX5, MGP, JUN, ABCA3, BICC1, CDKN1A, CEBPA, TM4SF1, RGS4, XPA, WNT2, ZFPM2, COL3A1, NTF4, JUND, AMOT, CCL1, FEN1, ANK2, CCL13, LY6G6C, LOX, DKK2, RET, IGFBP1, FLNC, ADCY3, HSPA8, POLD1, TFAP2A, PDK4, DPYSL3, RANBP3L, STUB1, MDGA1, SYNPO2, GRIK5, ADCY6, FXYD6, APTX, DBN1, CGREF1, CCL11, EGF, TNFSF14, UCP3, MSRA, JAK2, KIAA1755, GSTA4, BCL2A1, PPP4R4, IGFBP3, PDLIM3, ITGA11, ATF4, SPNS2, HDAC3, CSF2RB, ADORA2B, PYGM, KRAS, ID1, NCAM1, CDHR1, BMP6, TICAM1, GSK3B, ATF2, TMEM130, SIGLEC5, TIPE3, RGS9BP, FMO2, ST6GALNAC5, ANXA10, CA9, PEG3, H2AX, BAK1, MXRA8, ERCC6, WRN, FAT3, NOG, BEAN1, UCP1, GAS1, EFEMP1, CCL2, RPA1, PRDX1, MVK, APOE, HAND2, OGN, SOD1, LAMB3, SLC13A1, TNXB, SQSTM1, FOXM1, RASGRF1, H4C14, COL8A1, IRS4, FGF14, SESN2, BRCA2, NGF, CETP, PRKACA, ANXA9, HGF, APOC3, TSPAN2, CSDC2, AIFM1, RECQL4, VTN, HUNK, CCNA2, TFDP1, PIK3CA, PMCH, NTM, MMP13, ADRB3, APOBEC3B, ENO2, CLU, SDS, HSPB7, TNFAIP3, NEGR1, LY6D, MED1, LMNB1, MMP3, KRT23, HPSE2, XRCC5, PIN1, PRKCA, NCKAP5, CRISPLD2, CHRDL2, PRSS27, ADCY7, IL6, VASN, STK11, SPTLC3, FNDC1, E2F1, TGFB1, KDELR3, MYL9, RARRES1, TPM1, INSR, GCLC, IL2, PDE1A, GALNT17, RCN3, EPS8, ADH1B, DCTN1, NGFR, CST6, VCP, IL7, ADGRD1, RELB, GREM1, PKD1L2, FOXO3, GAPDH, JCAD, PRKCD, KCND2, CDKN2B, ERCC8, RACK1, IKBKG, FSTL5, CD55, TNFRSF1B, TNFAIP6, GDPD3, TGFB3, GHRHR, ATR, CHCHD2, FABP5, PRKACG, GALNT15, ANGPTL1, PGM5, HESX1, FGF1, TOP1, EIF4E, PSAT1, TNFRSF10C, CDK7, CREBBP, MYD88, ITGA2, LEFTY2, SESN1
Column: DataSheet_1.xlsx-DEGs_and_ARGs-elements
Caption: the relative mRNA level. Primer information used in the study can be found in **Supplementary Table S1**  Click here for additional data file

Genes (11): COL6A2, CDH2, MMP9, COL1A1, MMP2, COL6A1, COL6A3, CDH1, VIM, COL1A2, COL5A2
Column: Table_1.docx-0-Genes; DataSheet_3.xls-Figure_11-Unnamed_6
Caption: Click here for additional data file

Paper: PMC10335803
